Gene lists read by software from the paper's tables and supplementary files (Rummagene). Names were converted to human gene symbols, whatever the organism studied; row order is not kept.

Genes (328): ARFRP1, ASPN, PITRM1, GMDS, FAM228B, SMARCD3, LYPLA2, ZNF668, ADAM23, TRAPPC12, RBBP6, THAP1, KLHL12, UBA3, ARHGEF18, USP51, STON2, RWDD2A, CBFA2T2, KIAA1755, ZNF621, TRIM8, ARMCX1, EIF4G1, BTN3A2, CLSTN1, NUDT5, MPPE1, MTRFR, CDKN2D, APP, DRC8, ZNF558, ARL17B, BPHL, FRA10AC1, GMPS, ZNF524, BCAS3, REV3L, PATL1, COPS7B, ZC4H2, ABCF1, SEH1L, TMEM37, RAB3GAP1, RHOH, KALRN, GRIN2A, FLCN, SGCE, CDH6, TMEM184B, POMGNT2, PTTG1, QTRT2, ZNF766, DCXR, GTF2B, DAPP1, RILPL2, RAB33B, MAP1S, ADNP, ABTB3, LSM4, EEF1AKMT1, GPSM2, ZNF500, CFB, ECM1, SUMF2, ZNF501, PLCB2, ACYP2, GLIPR2, INPP5F, CDA, NXF1, H4C8, EHBP1L1, EPN1, UPF1, THAP11, TXNDC16, PPP6R1, BMP1, ASPH, SEPTIN1, CREB1, ZNF544, ZNF385A, ZNF839, PEG10, KCNN4, TNRC18, TMUB2, ARHGAP27, ZBED8L, POLR3G, CCDC106, SNX5, PCBP1, SYDE2, PIK3AP1, UBE4A, ABI3BP, SLC67A1, POFUT1, ARHGAP35, TAF10, RRP12, PYCARD, IGSF21, CRYGS, DENND1C, ENO2, MIDEAS, ELL, AK9, MTX2, KIAA0319L, ARRDC4, PES1, PINX1, HTT, RALGAPB, ARLN, JMJD4, SUGT1, SBDS, COQ8B, H2AC25, MTOR, MRPS28, ATP8B4, RHBDF1, UNC13B, HSPA6, GNAI1, RFC3, LTAP1, DUS4L, ZNF561, LAPTM4B, SEC22B, FAM174C, MOK, BRI3BP, RING1, ANGPTL5, LUZP1, DHX36, GTPBP10, TLCD1, ENTR1, RHOA, WRAP73, SORBS3, SIKE1, PDCL, BCL6B, MTHFSD, TESK1, TRPV2, BRICD5, NLRP1, PGAM5, MPHOSPH6, JRKL, EVC2, DUSP8, EGR3, ZNF215, FAM161A, F2R, CD247, CCDC142, SMIM30, VMAC, EBNA1BP2, FCGR3B, TSPYL4, CRTC1, SAMSN1, ZC3HAV1, FAM78B, ZNF687, ZNF764, ZNF585B, CPSF1, LAIR1, RNASEL, MICOS10, B3GALT4, ACAP3, TELO2, GPANK1, IGSF10, ADA, NIF3L1, KIFC1, ATP6AP1, ZNF598, TCEAL2, BCO2, SLC61A1, TMEM63B, NBPF15, PINK1, AFAP1L2, ETNK2, TARS1, TRIM41, YARS1, LIMCH1, FERMT3, DUSP18, RNF169, RNF44, CEP55, ALDOA, CENPL, ZNF710, ZXDB, ZNF783, CHD4, KCNJ15, ZNF7, ING5, ARHGAP6, GRAMD2B, HARS1, SLC43A1, AP1S1, TRAPPC13, TRIM32, DDX60, ARK2C, PQBP1, JAGN1, STIP1, COMMD6, DOLK, CHPT1, EHBP1, POFUT3, TCEAL3, POMT1, TRUB1, SP4, IDI1, LETMD1, STAT3, ERC1, NOLC1, NOVA2, R3HCC1, ATP9B, STYXL1, TMEM222, C5, KCNK2, E2F5, FTSJ3, C11orf68, NQO2, MEGF10, HHIPL1, SCN4B, NT5C3B, POLG2, NUP107, LYPD3, GOLT1B, DHRS9, PLAAT5, LAT2, CCDC3, GNA15, ISG20, MLKL, SLC25A17, FZD2, COPG1, TRAPPC9, OGFOD3, GPR137, ZNF205, ABL1, AP3M2, PEX3, PTGES3, LYRM7, PCNT, HM13, FGF18, TACC3, PBDC1, EDARADD, TMEM54, CNPY2, PRKCA, RBMXL1, RSU1, PLEKHG1, SPATS2, CLCN7, POLR1A, NME6, CPXM1, ZBTB42, TMEM121, NEK6, FES, CIPC, CYBA, WDFY4, ALKBH4, DNAAF5, IL18BP, MRPL33, C2CD2L, BEND7, TMEM38B, CPNE5, TRMT9B
Column: mmc6.xlsx-Sheet1-Gene_Symbol

Genes (1072): TMEM255B, NUPR1, UBL5, CERCAM, SRP9, C12orf75, BASP1, SIVA1, ATP6V0E1, PPP1R10, FBXO32, HLA-B, PCOLCE2, LRRFIP1, ICAM1, NR4A1, CPB1, IL6ST, STMN2, PLAUR, COL12A1, SAT1, SMOC2, PSMC5, LY6E, TYMS, PDLIM3, GPRC5A, STMN1, MT1E, MRPS6, CTSK, CD44, MYL9, MAP1LC3A, NAA38, CKAP4, ANGPTL2, RPSA, HTRA3, PXDC1, FNIP2, UQCRQ, CDKN2A, ANAPC11, BMAL2, PENK, S100A13, USP16, PPIA, RHOQ, KLF4, NCOA7, CTSB, HMOX1, CD99, FAM180A, ATP5MF, HSPA1A, RBM3, ANXA1, JCAD, LAMC1, HLA-A, FEZ1, H2AZ2, STUB1, COL1A2, CBR3, HINT1, TPP1, FXYD1, KCNMA1, MXRA8, CDKN2D, ZYX, LMO7, RABAC1, BDKRB1, POLE4, TRAM1, TMEM98, SLC39A14, MCM4, NPC1, DHFR, RPS10, TXNIP, ASPN, PAM, TUBA1A, FOSL1, P4HB, CKLF, BTG2, SFRP1, ICMT, KIF5B, FBN1, SERPINE1, C1R, DCTN3, ALPL, IER3, CDKN1A, LMNA, CST3, TMSB10, CSRP1, CDC42EP3, SRGN, HOMER3, CDKN1C, SVIP, AP2S1, TNFAIP3, DUSP4, CENPK, CA12, PMP22, FOS, KDM6B, ADISSP, SRSF5, PFDN2, KLF10, ARL3, NSD2, SUMO3, LOXL1, NAA10, USP1, PPP1CC, IFITM3, DCBLD2, ZFAND5, MEST, ATP5PD, MAD2L1, CDK4, NTRK2, ATP5IF1, INSIG1, EPHX1, GDF15, SNRPD1, MAD2L2, ACKR4, FHL2, PLAU, NBL1, PLEC, IL6, PLIN2, CAV1, CCND1, HTRA1, NUCKS1, AHNAK, TSHZ2, PTX3, LAPTM4A, CCNA2, NUDT1, GINS2, SLC25A5, RGCC, CRIP2, NACA, CAV2, EGR3, PLPP3, TMT1A, UPP1, FAM20A, AURKAIP1, TGFBR3, ASPM, RAD51AP1, UBE2I, CLCF1, CNIH4, MT1X, ITM2B, SEC61G, NOP53, MFAP2, YKT6, RHOC, SBSN, TMEM176A, DNMT1, CCDC80, CTTN, FAM3C, TEX30, NFKBIZ, CBX5, BUB3, TM4SF1, DUSP14, TOMM34, CHSY1, STOM, CEBPB, PDE5A, TRIB1, THBD, EMD, TPM4, OLFML3, DDX39A, HMGB2, MAT2A, CDK1, CALM1, LRP1, PLXDC1, GLTP, GTF3C6, RSPO3, ESM1, MRPL52, LSM4, FN1, VGLL4, HNRNPAB, PDE1A, ID2, MYH9, ADIRF, CIAO2B, CYB5R3, PRC1, EFEMP1, OAF, GASK1B, POLR2L, STC2, SNRPB, EHBP1, B2M, FIBP, PHF19, TK1, EGR1, NDUFAF8, BANF1, SEMA3C, RHOA, TMEM50A, ARL4C, TNC, ZBTB20, NDUFB2, FCGRT, SCARA3, CLU, LXN, SLIRP, IFI6, NDUFA6, WTAP, PTGFR, SH3BGRL3, LUM, DCN, SRPX, ANTXR1, CCN5, OLFML1, KCNE4, S100A10, CAP1, CALR, VIM, ARL6IP1, HMGB1, ARL6IP5, LHFPL2, NDUFB1, PRRX2, IGFBP4, COL6A1, RER1, ACTG1, MT-ND3, ANXA5, UBE2L3, SLC25A37, THBS1, HAPLN1, PNRC1, THBS2, PIMREG, MRPL51, CYCS, HEG1, CFD, GTSE1, PALM, PLTP, MDK, CRLF1, CENPM, NPDC1, ITGAV, ADM, BEX3, MGST1, GJA1, ADD3, CDK16, CHCHD10, ABL2, CENPW, AKR1C3, CEBPD, NT5E, PAPPA, CXCL14, PCLAF, FTH1, SMAD7, THOC7, STAT3, PHLDA1, COTL1, PTGDS, MCUR1, ALCAM, SMS, SLC39A8, BIRC5, IRAK1, VKORC1, NQO1, CHMP1B, FXYD5, COPZ2, PPP2CA, CCN1, CALM3, CKS2, LBH, PDAP1, PITX1, SERPINE2, UROS, CRIP1, MRPL14, PSAP, PTMA, HSP90AA1, PSMC3IP, E2F1, ITGB1BP1, GAPDH, CSRNP1, SCRG1, TMEM106C, B4GALT1, EMILIN2, RDH10, RPS26, CD151, GALNT15, FSTL1, ANXA4, AHNAK2, SLC14A1, YPEL3, SRM, NDUFV2, RPS21, CENPA, HMGN1, PLAC9, PPIC, P2RY6, FGF7, EGR2, MYLK, NMT2, DPYSL2, IER2, MEDAG, HNRNPC, HES4, PHB1, NPR3, TCF19, MRPL17, PTTG1, PLAAT4, COL1A1, TUBB6, HCFC1R1, DUSP6, RRM2, CIB1, CNN2, SLC7A8, REV3L, C11orf96, MAP7D3, TBCB, BMP2, NHP2, CENPS, DBI, SNCG, PODN, LIF, BHLHE40, LTBP2, CAMK2N1, CYP27A1, VCAN, SAE1, C3, ANXA2, PRG4, ACTN4, TIPARP, YWHAQ, CACYBP, SERPING1, MFAP5, FGF18, ARID5B, CKAP2, MKI67, CTNNB1, LGALS3BP, BAG2, POMP, CAPG, NAP1L1, METTL26, MYC, GAS6, MAF, CCND2, AKR1C2, ARHGAP29, HMGB3, SMC2, NDUFAF3, TGFBI, POLD2, ARC, SNAI2, STOML2, MFGE8, FOXQ1, H2AZ1, PTGER2, PCNA, GJB2, RAB31, SPARC, COX6A1, HNRNPA1, CDT1, KDSR, RPS28, THY1, SLIT3, PSMD8, TIMP3, PAXX, VEGFA, YWHAH, LMO4, CP, DRAP1, MGP, TMPO, SGCA, ERRFI1, CXCL1, SDC4, ITGB8, RACGAP1, CLTB, COX20, BGN, KTN1, IL1R1, TXNRD1, PPL, TIMP1, AKR1C1, PMEPA1, BAG3, DDAH1, EIF5B, HPCAL1, VCAM1, RHEB, SIRAL2, PGAM1, TNFAIP2, GOLM1, LEPR, RCAN1, VDAC1, PCSK5, CENPF, CRYAB, PTMS, EBF1, RPS4X, LSM5, TCF4, RBBP7, TOP2A, TMSB4X, EFHD2, ANKRD9, HSP90B1, HRAS, MGLL, MITF, SOD2, OLFML2A, RBX1, FKBP3, ATAD2, TBL1XR1, IGFBP7, RPL10, SLC3A2, YWHAZ, GSTO1, HDGF, PRMT2, VEGFC, SPSB1, DDIT4, PALMD, TPM3, GCLM, NR2F2, INHBA, ACKR3, IFITM2, TMEM158, TGFBR1, DEK, LSM3, TRIOBP, NFATC1, TIMP2, COLEC12, TACC3, ATP5MK, CALM2, FAM174C, DDX3X, HNRNPA2B1, TMEM59, PSMA7, YBX1, ATP5ME, CCT6A, IPO5, GLRX, PABPC1, MAFF, NDRG1, DKK1, CFL1, HMGN2, RANBP1, XRCC6, TPM2, STMN3, TPI1, CD9, STRADB, SLC25A3, PYCARD, ZFP36L2, NR4A3, CSTA, RRAD, DSTN, TNFRSF12A, ATP5MC1, TP53I11, HSPB8, CLIC6, RBPJ, CTSL, CXCL12, ACAN, COL3A1, NPC2, ANP32E, ACADVL, LY96, ARPC5, EIF1AX, PCOLCE, HBEGF, CAPN2, CKS1B, SLBP, TGFBR2, TUBG1, GNB2, VSIR, SOCS3, AXL, IFI27, MRPS16, MND1, PRELP, METRNL, BOLA3, EZR, MT-ND1, KLF9, GNS, S100A6, TAGLN, PFKFB3, RND3, JUND, PTGES, STEAP4, NME1, NNMT, MAP2K3, TPD52L1, SERPINF1, PFN1, CLDN11, COXFA4L2, FGFR1, PIEZO2, NRN1, ATF4, CHI3L1, MPG, EEF2, STMP1, NUSAP1, PHLDA2, PLD3, PPIB, UBC, SLPI, SNRPG, IGFBP2, NINJ1, FKBP1A, CEMIP, BCL7C, IGFBP3, KLF2, FOXD1, CCL2, ELOC, FBLN1, SNRPE, HSPH1, CKB, GMDS, TPM1, ANP32B, RPS6KA2, ENAH, LIMA1, ATF3, RYBP, GNG11, PSMB7, PAK1, SEMA4C, ITPRID2, RHOBTB3, CORO1C, IGFBP6, RNH1, IQGAP1, EMP1, SNX9, SPINK13, MARCKS, PRELID1, NMB, TSPAN4, SUGT1, SKA2, CDC20, NUCLEOLIN, MMP14, RPS4Y1, SMC4, FHL1, NUCB2, RPS2, XBP1, CYBRD1, MZT2B, ARHGDIA, LMCD1, SEMA5A, ARPC1A, PTGES3, LMNB2, SELENOP, TBCA, CCDC88A, CENPX, ATF5, PDLIM5, RAC1, GPC1, TPGS2, TES, CD81, MAP4K4, GGH, SCUBE3, ABHD2, CRABP2, WDR1, EPAS1, SMIM29, SNRPF, ID3, GABARAPL1, CD164, GRN, SMAGP, H4C3, HMGA1, MZT1, SOD3, CCNB1, RAD21, PRR11, KPNB1, RPS27L, DYNC2I2, BZW1, ISLR, PPP1R14B, LRP10, ATP6V1G1, KNSTRN, SELENOM, SLC2A4RG, MAPKAPK3, TPX2, ARF1, TSC22D1, DUSP1, ARHGAP22, PIM1, KAZALD1, ACOT7, PDPN, SOX4, HSPG2, EIF3F, KPNA2, NEGR1, PRDX3, TMEM119, TMEM167A, MICOS10, RAD23A, EMP3, MYDGF, TMEM14B, MMP2, COX8A, RGMB, EIF5A, RNASEH2B, S100A16, PSME2, RGS3, IER5L, SLFN5, ARPC5L, GREM1, GADD45B, PCBD1, RPL35, OSR2, KLF6, CTSA, FOXC2, GTF2A2, DTYMK, SULF1, ZFP36, EIF4EBP1, CADM1, BRI3, ID1, APLP2, MLF2, SPOCK1, AHR, S100A4, CREG1, ELN, FABP5, POLR1F, MIDN, PPP1R15A, PPDPF, PLP2, CLIC4, DPP4, MET, PALLD, RRAS, GSN, JUNB, FRMD6, HSPB6, ZC3H15, TMEM196, ADAMTS1, PRSS23, BST2, GLRX3, CDKN3, LITAF, CAVIN3, ENG, TXNDC17, SERBP1, RBMS1, TMTC1, CCDC85B, MARCKSL1, ATP5F1E, UPF3A, TNFAIP6, OGN, CISD3, DEPP1, ZWINT, COL14A1, ISOC2, VCL, RBP4, SPRY2, NFIX, TNXB, DENND3, PDIA3, CHI3L2, SGCE, HNRNPA3, LGALS1, RARRES1, PPM1G, TXN, KCTD12, PEA15, ERCC1, CELF2, GLIS3, ZWILCH, TUBA1C, PGP, PCDH18, KDELR2, RHOB, NDP, TXNL4A, RASD1, DDR2, COMT, PMAIP1, NFKBIA, ITGB1, PRUNE2, HES1, MTCH2, SVEP1, INTS6, NME4, SFRP4, EPB41L1, WARS1, GNPTAB, TUBB4B, BDKRB2, CHCHD2, COX7A2, MAP1B, RPL39L, CCDC34, GPNMB, CENPH, GPX3, UQCRB, ZNF367, PDLIM2, TUBA1B, SMOC1, CD109, CLSPN, OSBPL8, AOPEP, RRAS2, ARPC1B, ISM1, DCLK1, MZT2A, STAT2, BNIP3L, TFDP1, DYNLRB1, LSM2, GYPC, RPL22L1, ATP6V0B, KCNK15, PDCD5, TSPO, FOSB, PSMB9, CLIC1, GNAI2, NTN4, JUN, FOXM1, ANGPTL4, BCAP29, SAC3D1, MYL12B, EDIL3, TUBB2A, ZBTB21, UBE2E3, SLC25A4, LSP1, GEM, IRF1, PABPC4, WSB1, ENPP2, TWIST1, FABP3, UBE2S, CCNB2, CYSTM1, HSPA1B, ACTB, S100A11, CCNL1, MYL12A, MDH2, DLX4, CYGB, RAN, SZRD1, CEP55, G0S2, EMC9, UBE2N, ENO1, PTGS2, ANKH, DNAJA1, GNG5, CCN2, MAFB, IGFBP5, IL13RA2, ODC1, LDHB, PKM, CRIM1, HAS1, PLA2G2A, CRTAP, PBK, ANLN, CTNNBIP1, TMEM160, COL6A2, PAMR1, GALNT1, ZFP36L1, NPM1, RBMX, MT2A, CSTB, C1S, PDGFRL, SLC30A1, PROCR, FST, BNIP3, GSPT1, HLA-C, CITED2, CTSF, ARPC2, TMX4, TAGLN2, DUT, CXCL3, JPT1, SGK1, CLEC3B, DDAH2, C1GALT1, SCARA5, NTM, MYL6, NAMPT, PTGIS, CBX3, FTL, COL6A3, RPA3, ARHGAP11A, FOXC1, CYP1B1, ANPEP, CTSD, PLXDC2, TCEAL9, ATP5PF, HELLS, NEDD8, CARHSP1, PDGFRB, SNED1, EIF3E, CXCL2, MRC2, WNT5A, PLPP1, MCL1, TKT, FBLN2, DNAJC9, SPON2, AIDA, NOVA1, AEBP1, GAS1, CD248, LGALS3, SPOCD1, SUB1, TUBB, ZC3H12A, FKBP9, TPRKB, DAB2, SNX7, PRRX1, DRAM1, DNAJB1, LDHA, UBE2C
Column: mmc7.xlsx-Markers_for_every_cluster_all_m-gene

Genes (567): SIGLEC1, GEM, ATXN1, HERC3, FAM20B, TCF15, RAB3IL1, ODC1, SLC6A8, INO80D, RHOU, OAS1, FAM135B, TBP, CGNL1, SLC12A7, SLC2A1, CCDC9B, P4HTM, FASTKD3, KLHL29, PIGO, BCL9, RIPK3, FFAR4, ARRB1, TRAF5, CYREN, BDH2, CHPT1, ADRA2A, BEGAIN, LRP3, TBC1D23, SELENBP1, LIMCH1, TMEM254, RDH14, PHLDA3, NYNRIN, ANGPTL5, CIB1, PPFIA3, CYRIA, KCNJ15, TIMM29, ACTR6, ATXN1L, SLC16A3, IL17RD, FLOT1, CERK, EFL1, TGFB1, SLC4A2, MAST4, ATP9A, JAKMIP2, C14orf180, KLRC2, PARP16, MDK, STX10, RASSF8, MRPS7, FOXK1, MGAT4A, CSTF3, RUNDC1, PKNOX1, HS1BP3, UBE2I, SSNA1, MORF4L2, IRS2, POP4, RANBP6, MAP3K11, SCRN2, AQP3, MSANTD3, IPO11, TCF7, IFT57, SYMPK, CRELD1, CHFR, MRPL15, TMEM119, ZNF16, SNX33, FGD6, TLCD2, TSHZ3, TAS2R30, IQGAP3, EIF3F, RBPMS, SCIN, FUT8, HINT1, MICOS10, ZNF274, TBCD, DDT, TEKT3, SLC7A7, LGALS8, EOGT, ADIPOQ, POMT1, EIF4EBP3, ZXDB, PHF12, ZNF785, ZNF549, NDUFS1, B3GAT3, DCLRE1B, AFAP1, LEF1, TMEM11, CABLES1, LRRC42, FAM161A, METTL15, MKI67, SPINDOC, TMEM51, CFL1, INPPL1, ANKRD40, MS4A6A, TDRD6, IL15, NFRKB, ADD1, HNMT, THAP1, CHKA, NF2, TIMP3, POLI, FIRRM, MIOS, CRTC1, FAM50B, UMAD1, ZNF142, FASTKD1, LMO4, SLC44A1, PDLIM7, FSCN1, SH3BP5L, TOLLIP, COL22A1, CAPS, HOMER3, PLOD3, PI4K2A, LSM14B, RPS6KA2, SCRN3, CD164, ADAMTS7, HNRNPLL, MSRB2, TRNAU1AP, IQCN, L3HYPDH, HSPA1B, XRCC6, ARSD, SLC35C1, EMID1, NAIP, FSTL1, COQ10B, ATP5PB, FBXO25, CNKSR2, NMB, SMAD9, KLHL7, MT1A, COA4, ATP13A3, MZB1, TIMM22, ZNF843, SURF1, C1orf54, EIF2B1, RIC8B, ITCH, CIDEA, RAP1B, WDR5B, IRAK1, MACROD2, ZNF419, SOWAHC, FZD7, GEMIN8, SEMA4F, TBPL1, DNAJC10, TPCN2, SLC61A1, HSPB7, CDK8, R3HDM4, MESP1, GLIS2, MAPK7, CREBL2, HOMER1, NOL12, YTHDF3, RPS6KB2, MOB3A, TSPAN31, HMGXB4, ABHD13, TRAFD1, GTPBP2, THAP6, EEPD1, SART1, TNIP1, SUMO3, MCAM, PPIL1, UBXN8, GDPGP1, RRAGB, CNDP1, TMA16, RNF157, GGACT, ABCC6, ACP2, SEC11C, MAPRE3, CDC42SE2, B4GALT7, MSANTD2, PIP4K2B, DPAGT1, MRGBP, L3MBTL2, ENPP5, MEDAG, DHX16, KCNE3, NDUFA6, DESI1, PPP1R2, SELPLG, SNX25, SF3B5, BOP1, HSD17B11, NEK2, SLC38A9, SEMA3C, PANK3, HSPA6, AGFG1, DCPH1, MTM1, AGAP4, FYCO1, HECTD4, FAM174B, PLPP7, POP5, RGP1, ZFAND6, CTDP1, AKIRIN2, SGCB, DPM1, MRPL3, EIF5AL1, DNAJC14, REEP4, SORCS2, INO80E, SCAMP5, ZNF343, SLC12A9, HSPA1A, PRSS27, CREB3, HAS1, NLGN4X, DDX49, DNAJB12, GUCY1B1, COX10, NRN1, TSTD3P, ERO1B, TFCP2, SUV39H2, H2AC6, LY96, IFI6, SCAF8, SLC2A13, SARM1, PSMG2, ERICH3, ABCA9, ITGAV, ZNF66, GNPDA2, LYNX1, KIF16B, NEDD9, USP40, NPIPB3, DIP2B, CACNA1C, CSF2RB, AP1S2, ABT1, CSTF2T, PLEKHA4, PALM2AKAP2, NFIL3, ADA, DPF2, HBS1L, ANG, UNC50, ZNF28, AMZ2, ANAPC15, GRIN2A, CGREF1, DHX15, ARAP2, NDFIP1, ZC3H12D, YIPF1, ALDH1L1, PRKAR2B, GTPBP3, ABR, NUDT9, LRP12, TXLNA, DOCK5, LEP, PCSK6, KANSL1L, PMF1, AP5M1, TRAF2, MS4A14, FAAP24, SNX24, RINL, ZNF550, PAIP2B, DCDC1, NSRP1, TM9SF1, GNG5B, COMMD3, TRERF1, HCLS1, UEVLD, DACT2, RAB11B, MTMR4, P2RY6, PIK3C2A, DMXL2, PGAM1, C3orf70, NOL3, DTX4, MAP2K6, PGM3, ZMYND8, LRRC41, SPAG8, RNF166, FHL2, TRAM2, MS4A7, PDCD2, LILRB5, KCTD13, TMEM37, KANK1, TMEM267, CXCL2, CLDND2, GSAP, SDHAF4, IL1RN, SWAP70, FARP2, TMEM18, GPR153, ARMC1, WRNIP1, CWF19L1, SH3PXD2B, TBC1D25, FAM76B, IQSEC1, SNRPD1, TENT5A, ATAD2B, SLC35A5, RER1, LRRN4CL, CCDC124, SEC23A, SWSAP1, ARHGEF6, RAN, ZNF629, ADCK2, RNF144A, IDS, ARFGAP2, PECR, FBRS, KDELR3, PSMD11, NECTIN2, TDG, QTMAN, SLC11A2, MTOR, ARHGAP31, SLC10A3, SMAD2, ZFP1, FAM124A, UBE4B, CBFB, DYNLL2, CHD4, MOV10, CPEB3, PPIC, TF, GINS4, MRPL22, NCF4, KCNIP2, TRUB1, TMEM47, IDH3G, TJP2, SLC66A3, DOP1B, ZNF511, PLEKHM1, RCSD1, UCHL3, CLN6, ASMTL, TAF12, PPP1R18, C16orf46, NIPSNAP3A, AXL, NCF2, DGAT2, ELMO1, MAST3, ARHGEF9, LRRC49, LHPP, AGBL5, CARD6, WDR73, SSBP1, ZBTB14, CALCR, ARRDC1, GAREM1, CCNJ, API5, DHRS12, PDE7B, COPS7B, CSAD, FBXL15, ANAPC11, MAF, PPP2R5E, ZNF527, LYPLAL1, SDF2L1, CFAP418, SLC36A4, FRY, FSAF1, TAF9B, COQ2, HMCES, FABP3, CEMIP, NLRP1, PLAAT3, LYSMD3, KLHL13, CXXC1, LRRC14, RFK, FTSJ1, CBY1, SLC38A1, NPRL3, MRPL17, NGRN, ZNF112, HDHD2, ALKBH2, INAFM2, MOSPD2, PLIN4, COCH, LCLAT1, ARMCX1, FH, PRICKLE3, RTL8A, XKR8, MINK1, BAHCC1, CRLF3, COPZ2, BCR, CARD19, LIPE, CYB561D1, FOXK2, SLC7A1, TANC2, SLC71A1, FAM131A, RETSAT, ABAT, RANBP3, SOD3, PSMD9, RAB21, LAMA5, GREB1, PITPNA, TFB2M, CHCHD3, HDAC9, ERP44, ARL16, TPM2
Column: mmc4.xlsx-Sheet1-Gene_Symbol

Genes (179): ZFP36L2, HSPH1, CXCL2, PDPN, CA12, ZFP36L1, TSC22D1, TNFAIP6, SOCS3, ADH1B, HSP90AA1, EIF5A, INSIG1, CTSB, ABL2, ARL4C, PFKFB3, NR2F2, FBLN1, TAGLN, LIF, MARCKSL1, MDK, GMDS, FN1, VEGFA, MYLIP, TIMP1, FOS, DUSP1, RPS29, G0S2, CKS2, HSPA1B, LUM, BAIAP2, HSPA6, MFAP5, RHOB, TPT1, PLAUR, NFKBIA, SLC7A5, BNIP3, ATF3, THBD, FGFR1, GAS6, KDM6B, PTGIS, CEMIP, RGCC, IGFBP5, PHLDA1, TIPARP, PTX3, C3, C12orf75, MT1X, PPP1R15A, NDUFB1, SULF1, DNAJA1, PPP1R10, C11orf96, B2M, SLC16A3, INHBA, HMOX1, ID2, COL6A3, CLU, NAMPT, ANGPTL4, LRRFIP1, MAT2A, SLC39A14, LDHB, MAP2K3, SLC39A8, ATF4, COL14A1, IGFBP6, ELN, DKK1, SOD2, CCN2, ICAM1, UAP1, LMCD1, SGK1, NFATC1, TNFAIP3, COL1A2, CDKN1A, ARC, CXCL14, GLIS3, TUBB2A, VCAN, NDRG1, HSPA1A, C6orf62, CXCL3, TPI1, COL3A1, HES4, MYC, IFI6, SAT1, RYBP, MAFB, IER5L, NR4A1, SLC25A44, TRIB1, UBE2S, BRD2, ARPC1B, WTAP, IGFBP7, PNRC1, KLF4, HSPB6, SPAG9, RND3, GPX3, ATP5ME, GADD45B, CSRNP1, IER5, BTG1, MIDN, GPRC5A, EGR1, SERPINE1, LMNA, GEM, ZC3H12A, PRRX1, PLTP, HMGN2, HLA-B, PLK2, HBEGF, DDR2, GJA1, TNFAIP2, TUBA1B, NR4A3, IL13RA2, KCNMA1, MARCKS, SMAD7, FOSB, SERTAD1, EGR3, MT2A, DNAJB1, BHLHE40, RRAD, IER3, DUSP6, LXN, COXFA4L2, CEBPD, SPRY2, GSN, COL6A1, NPM1, CHI3L1, MT-ND3, ACTB, MT1E, VEGFB, MYL9, HTRA3, BAG3, IGFBP3
Column: mmc9.xlsx-comparison2_lateOApain_vs_early-Unnamed_0

Genes (182): MFAP5, ELN, BAIAP2, MARCKS, EGR1, IL6, PMAIP1, KLF6, SNAI2, EGR3, TUBB2A, LHFPL2, KDM6B, CXCL14, FOSL1, SAT1, DNAJB1, KCNMA1, DENND3, FNIP2, COXFA4L2, SERPINE1, LXN, CCN5, INHBA, SLC7A5, ZC3H12A, IGFBP5, TSC22D1, LRRFIP1, PLTP, ARC, NR4A3, POLR1F, UBE2S, CCL2, PTX3, SPRY2, ATP5ME, PDGFRL, HBEGF, NFKBIA, MAT2A, DEPP1, RYBP, PHLDA2, DUSP4, FOS, FGFR1, PLAUR, B4GALT1, LIF, CFD, RRAD, KCTD12, ATF3, DUSP5, MAP2K3, THBS2, C11orf96, TNFRSF12A, HES4, JUNB, IFI27, UAP1, CEBPD, PIM1, NUPR1, ZBTB21, TRIB1, SLC39A14, VCAM1, SPSB1, IRF1, ADH1B, IGFBP6, FBLN1, THBD, HK2, SOD2, LMNA, ABL2, NR4A1, MGST1, NR2F2, GAS6, CXCL12, CXCL8, TNFAIP6, CCDC80, MEDAG, PHLDA1, SPHK1, NAMPT, GPRC5A, PTGIS, PPP1R15A, MCL1, ERRFI1, CLCF1, HMOX1, SLC25A37, BMP2, G0S2, ID3, CEBPB, SMAD7, IER2, MYC, CSRNP1, GPX3, CPB1, GEM, IER3, HSPA8, CKS2, CXCL3, SGK1, KCNE4, MT-ND3, PRG4, DCN, ZFP36L2, HLA-B, UPP1, PLPP3, GSN, SOCS3, SEMA4C, CXCL1, ANGPTL4, GADD45B, CDKN1A, SLPI, VEGFA, ZFP36, BTG1, HSPA1A, HSPB6, FOSB, REL, HSPH1, SFRP4, SPAG9, SVEP1, GDF15, CHI3L1, ICAM1, PIM3, PNRC1, DDIT4, PTGS2, ANTXR1, CITED2, CYP1B1, NMB, C12orf75, SCARA5, GLIS3, RND3, TUBB, TIPARP, PLA2G2A, BHLHE40, TNFAIP3, PFKFB3, WTAP, SFRP1, SLC25A33, CXCL2, DUSP1, RARRES1, KLF10, PMEPA1, ITGB8, NFATC1, PGM2L1, ATP13A3, INSIG1, TPD52L1, DUSP6, DKK1
Column: mmc8.xlsx-comparison1_earlyOApain_vs_earl-Unnamed_0

Paper: PMC8511845
